Paper: PMC11515094
Source: Rummagene, which extracts columns of genes from supplementary tables. Genes are given as human symbols even where the study used another organism, and not in the table's order.

Column: 12935_2024_3543_MOESM4_ESM.xlsx-Sheet1-Additional_table_1_Univariate_Cox_analysis_of_the_69_prognosis-related_TLSRGsa
Genes (64): IL36A, SCGB2A2, BCL6, TCEAL2, KLHDC7A, DYNAP, MC5R, CD86, TYR, PPP1R1B, CCL19, AZGP1, IL17F, LHFPL7, HEPACAM2, CCR7, LRRC31, FDCSP, PLEKHS1, SLC27A6, LYZ, CXCL13, OLFM4, PABPC1L2B, SIAH3, ARSF, ATP6V1B1, SFTA2, KRT3, MAL, TRARG1, AQP5, SCGB1D2, TGM7, SELL, TOX3, SPDEF, BSND, SEMG1, GYS2, ODAM, KRTAP9-4, ELAPOR1, CCDC60, CLDN10, CLDN3, GSTA2, LAMP3, FABP7, CRNN, CXCR5, KRT78, LRRTM1, BMP3, FOXI1, SMIM33, MUC21, PTPRT, MUCL3, RPTN, KRT35, PCP4, FAM3D, CCL21
